Paper: PMC4234496
Source: Rummagene, which extracts columns of genes from supplementary tables. Genes are given as human symbols even where the study used another organism, and not in the table's order.

Column: 1471-2164-15-314.pdf-8-Unnamed_0
Genes (20): ABL1, ATXN1, CCDC85B, CHD3, CRK, CSNK2B, EGFR, EP300, FXR2, FYN, GRB2, MAPK6, MDFI, NCK1, PIK3R1, PRKCA, SMAD1, TGFBR1, TRAF2, UBQLN4
